Source: Rummagene, which extracts columns of genes from supplementary tables. Genes are given as human symbols even where the study used another organism, and not in the table's order.

Genes (32): ALK APC BARD1 BRCA1 CDK4 ERCC4 ERCC5 FANCA FANCB FANCG FANCM GEN1 GJB2 HNF1A LASP1 MTUS1 PALLD PMS1 POLE POLH PRSS1 PTCH2 RECQL RECQL4 SBDS SDHB SLX4 SOS1 SUFU TSC1 USHBP1 VHL
Column: 41698_2025_864_MOESM1_ESM.pdf-0-Unnamed_8

Genes (34): ALK APC ATM ATR AXIN2 BARD1 BLM BRCA2 CHEK2 ERCC5 FANCD2 FANCI FANCM FLCN GATA2 GJB2 MLH3 MSH2 MSH6 NBN NTRK1 PALB2 POLE POLH PRSS1 PTPN11 RAD50 RAD51B RET SLX4 USHBP1 WRN XPA XPC
Column: 41698_2025_864_MOESM1_ESM.pdf-1-PALB2

Genes (34): APC ATM BRCA2 EXT1 FANCA FANCC GJB2 KIT MC1R MET MITF MSH2 MTUS1 MUTYH PALLD PMS1 POLD1 POLE POLH PRSS1 RAD51B RAD51C RECQL4 RET RHBDF2 SBDS SLX4 SMARCA4 SUFU TERT TSC2 USHBP1 WT1 XPC
Column: 41698_2025_864_MOESM1_ESM.pdf-2-FLCN

Genes (40): AIP APC ATM BAP1 BARD1 BRCA1 BUB1B CBL CDH1 DICER1 DIS3L2 ERCC2 EXT2 EZH2 FANCC FANCD2 FH GJB2 HOXB13 MET MLH1 MLH3 MSH2 MSH6 MTUS1 MUTYH PALB2 PALLD POLD1 POLH PTCH1 PTCH2 RECQL RECQL4 SDHB SLX4 SMARCE1 VEGFA WRN XPC
Column: 41698_2025_864_MOESM1_ESM.pdf-3-VEGFA

Genes (38): ALK APC ATM BARD1 BLM BRCA2 BRIP1 BUB1B CEBPA CHEK2 DIS3L2 FANCA FANCG FANCL FANCM FLCN GEN1 GJB2 KIT MAX MC1R MET MRE11 MSH2 MSH6 MTAP MTUS1 MUTYH NBN NTRK1 PDGFRA POLD1 POLE RAD50 RAD51C RAD51D SLX4 TSC2
Column: 41698_2025_864_MOESM1_ESM.pdf-4-PMS2

Genes (36): APC ATM BRCA2 CDH1 CHEK2 DIS3L2 EGFR ERCC2 EXT2 FANCA FANCC FH GEN1 GJB2 MRE11 MSH2 MSH6 MUTYH NTRK1 PALB2 PALLD PDGFRA POLE PRSS1 PTCH1 RAD50 RAD51C RECQL RHBDF2 RUNX1 SDHD SLX4 SMARCA4 TSC2 USHBP1 WRN
Column: 41698_2025_864_MOESM1_ESM.pdf-5-FANCM

Genes (35): ALK APC BARD1 BRCA1 BRIP1 BUB1B CDKN2A CHEK1 ERCC4 ERCC5 FANCA FANCD2 FANCL FANCM FAS GATA2 GJB2 KIT MLH3 MSH2 MTUS1 NSD1 NTRK1 PDGFRA POLD1 POLE POLH RAD50 RHBDF2 RUNX1 SBDS SLX4 SMARCA4 STK11 WRN
Column: 41698_2025_864_MOESM1_ESM.pdf-6-APC

Genes (26): AIP AXIN2 BRCA1 CDC73 CDKN2A DDB2 FANCB FANCG FH GJB2 HOXB13 MC1R MLH3 MTUS1 NSD1 PHOX2B POLH PTCH2 RAD51C RET SDHAF2 SMAD4 STAT3 TMEM127 USHBP1 XPA
Column: 41698_2025_864_MOESM1_ESM.pdf-8-Gene

Genes (26): ALK BAP1 BRCA2 CDH1 CEBPA DICER1 FANCC FANCI FLCN GPC3 HRAS MEN1 MRE11 MUTYH NTRK1 PMS1 PPM1D PTEN RAD51D RHBDF2 SDHB SMARCA4 STK11 TP53 VEGFA XPC
Column: 41698_2025_864_MOESM1_ESM.pdf-8-Gene_1

Genes (26): APC BARD1 BRIP1 CDK4 CHEK1 DIS3L2 FANCD2 FANCL GALNT12 GREM1 KIT MET MSH2 NBN PALB2 PMS2 PRKAR1A PTPN11 RB1 RUNX1 SDHC SMARCB1 SUFU TSC1 VHL XRCC2
Column: 41698_2025_864_MOESM1_ESM.pdf-8-Gene_2

Genes (26): ATM BLM BUB1B CDKN1B CHEK2 EGFR FANCE FANCM GATA2 HMBS LASP1 MITF MSH6 NF1 PALLD POLD1 PRSS1 RAD50 RECQL SBDS SDHD SMARCE1 TERT TSC2 WRN ZMAT3
Column: 41698_2025_864_MOESM1_ESM.pdf-8-Gene_3

Genes (25): ATR BMPR1A CBL CDKN1C CYLD ELANE FANCF FAS GEN1 HNF1A MAX MLH1 MTAP NF2 PDGFRA POLE PTCH1 RAD51B RECQL4 SDHA SLX4 SOS1 TGFBR1 UROD WT1
Column: 41698_2025_864_MOESM1_ESM.pdf-8-Gene_4

Paper: PMC11910526
